Source: Rummagene, which extracts columns of genes from supplementary tables. Genes are given as human symbols even where the study used another organism, and not in the table's order.

Genes (17): APC, BRAF, CDKN2A, CTNNB1, FBXW7, KDM6A, KRAS, MAP2K4, NF1, NF2, NRAS, PIK3CA, PTEN, RB1, SMAD4, STK11, TP53
Column: pone.0092146.s010.docx-0-Gene
Caption: large cell panel sum up to more than 90% of all documented genetic changes (**Table S2**)  Frequency of point mutations in validated cancer genes in the cell panel. (DOCX)  Click here for additional data file

Genes (203): AKT1, AKT2, AKT3, ALK, AURKB, AURKC, AXL, BLK, BMPR1A, BMX, BRAF, BRSK1, BRSK2, BTK, CHEK1, CHEK2, CIT, CLK1, CLK2, CLK3, CSF1R, CSK, DAPK1, DCLK2, DDR1, DDR2, DYRK1A, DYRK1B, DYRK2, DYRK3, EEF2K, EGFR, EIF2AK2, EIF2AK3, EPHA1, EPHA2, EPHA3, EPHA4, EPHA5, EPHA6, EPHA7, EPHA8, EPHB1, EPHB2, EPHB3, EPHB4, ERBB2, ERBB4, FER, FES, FGFR1, FGFR2, FGFR3, FGFR4, FGR, FLT1, FLT3, FLT4, FRK, FYN, HCK, HIPK1, HIPK2, HIPK3, HIPK4, IGF1R, INSR, INSRR, IRAK1, IRAK4, ITK, JAK1, JAK2, JAK3, KDR, KIT, LATS2, LCK, LIMK1, LTK, MAP2K1, MAP2K2, MAP2K3, MAP2K4, MAP2K5, MAP2K6, MAP2K7, MAP3K1, MAP3K10, MAP3K11, MAP3K2, MAP3K3, MAP3K4, MAP3K5, MAP3K9, MAP4K2, MAP4K4, MAPK10, MAPK8, MAPK9, MAPKAPK2, MAPKAPK3, MAPKAPK5, MARK1, MARK2, MARK3, MARK4, MATK, MELK, MERTK, MET, MINK1, MKNK1, MKNK2, MOS, MST1, MST1R, MUSK, MYLK2, NEK1, NEK2, NEK4, NEK6, NEK7, NEK9, NTRK1, NTRK2, NTRK3, PAK1, PAK2, PAK3, PAK4, PAK5, PAK6, PASK, PBK, PDK1, PDK2, PHKG1, PHKG2, PIM1, PIM2, PIM3, PKD1, PKD2, PKN1, PLK1, PLK2, PLK3, PLK4, PRKX, PTK2, PTK2B, PTK6, RAF1, RET, ROCK1, ROCK2, ROS1, RPS6KA1, RPS6KA2, RPS6KA3, RPS6KA4, RPS6KA5, RPS6KA6, SGK1, SGK2, SGK3, SIK2, SLK, SPHK1, SPHK2, SRC, SRM, SRPK1, SRPK2, SRPK3, STK10, STK11, STK24, STK26, STK3, STK38L, SYK, TAOK2, TBK1, TEC, TEK, TNIK, TNK1, TNK2, TSSK1B, TSSK2, TSSK3, TTK, TXK, TYK2, TYRO3, WEE1, WNK1, WNK2, WNK3, ZAP70
Column: pone.0092146.s014.xlsx-table_S6_kinase_panel_data-Unnamed_0
Caption: single concentration on a panel of more than 300 biochemical kinase assays (Figure 3A, **Table S6**)  Biochemical inhibition of more than 300 kinases by 25 kinase inhibitors (%-inhibition values at 1 μM concentration). (XLSX)  Click here for additional data file

Genes (19): APC, BRAF, CDKN2A, CTNNB1, FBXW7, KRAS, MAP2K4, MLH1, MSH2, MYC, NRAS, PIK3CA, PTEN, RB1, SMAD4, SMARCA4, STK11, TP53, VHL
Column: pone.0092146.s011.docx-0-COSMIC_CCL_data
Caption: these frequent genetic changes occur in at least two cell lines (Figure 2B and **Table S3**)  List of genes mutated in the Oncolines panel that have been used to investigate drug sensitivity. (DOCX)  Click here for additional data file

Paper: PMC3961306
